Paper: PMC9091831
Gene lists read by software from the paper's tables and supplementary files (Rummagene). Names were converted to human gene symbols, whatever the organism studied; row order is not kept.

Column: icu-63-294-s001.xls-Sheet1-Unnamed_2
Caption: lacked benign or pathogenic evidence to confirm an effect on prostate cancer (Fig. 1, **Supplementary Table**)  Supplementary TableVariant list classified according to ACMG/AMP 2015 guidelines in this study
Genes (16): APC, ATM, BRCA1, BRCA2, BRIP1, CHEK2, HOXB13, MLH1, MSH2, MSH6, MUTYH, NBN, PALB2, PMS2, RAD50, TP53
